Paper: PMC6771805
Gene lists read by software from the paper's tables and supplementary files (Rummagene). Names were converted to human gene symbols, whatever the organism studied; row order is not kept.

Column: IJC-145-2781-s002.xlsx-Table_S3-Unnamed_3; IJC-145-2781-s002.xlsx-Table_S4-GENE
Caption: of 283 NB patients, constituting a clinically representative cohort (Table 1, Supporting Information Table **S1**)  Table S1: summary of all studied NB cases. (A) NB patients. NB patients were chosen to substitute a clinically representative cohort: (INSS stage 4: n = 128 (45%); INSS stage 4 s: n = 25 (8.8%); localized disease, n = 130 (45%); MYCN amplification: n = 64 (23%). (B) NB cell lines. Legend A: DOD, dead of disease; MD, Missing Data; NA, not applicable. Genomic profile: MNA, MYCN amplification; MN‐NA, MYCN Not‐amplified. Genomic profile: 17q G, 17q gain; 1pD, 1p deletion. Technique of sequencing: WGS, Whole Genome Sequencing; WES, Whole Exome Sequencing; TSCA, TruSeq® Custom Amplicon. NB high‐risk patient subgroup has been defined according to the current SIOPEN treatment strategy. Legend B: F: female; M: male; Loc: localized; MD, missing data. MYCN status: MNA, MYCN amplification; MN‐NA, MYCN Not‐amplified; ALK mutation, wt: wild type; ALK status: ALK‐NA, ALK not amplified; ALK A, ALK amplified; Genomic profile: 17q G, 17q gain; 1pD, 1p deletion Table S2: TSCA® design covering 33 CRGs/EMGs, consisting of a total of 1,070 amplicons (262,756 bp) (average coverage: <1,500X; TSCA®v1.5, Illumina Inc., San Diego, CA, USA). All exonic regions of targeted genes are completely covered except for 240 bp of exonic regions for SMARCC2, DAXX and SMARCC1 genes, indicated in bold in the table. Table S3: Summary of all SNV, InDels and focal CNAs detected in NB cases. (A) SNVs/InDels/focal CNAs detected in NB patients. (B) SNVs/InDels/focal CNAs detected in NB cell lines. Legend: For a given coordinate, the base corresponding to the reference genome (Human Genome Browser, http://genome.ucsc.edu/; hg19) is indicated. In bold: NB cases showing multiple variations in CRGs/EMGs. Abbreviations: D, Deleterious; T, Tolerated; NA, Not available; AA, amino acid; CNA copy number alteration. Technique of sequencing: WGS, Whole Genome Sequencing; WES, Whole Exome Sequencing; TSCA, TruSeq® Custom Amplicon. Table S4: Odds ratios and Fisher's Exact test results testing for significance of the excess of pathogenic or likely pathogenic SNVs and InDels in NB cases vs. gnomAD controls (Fisher's Exact test level of significance = 0.05)  Click here for additional data file
Genes (13): KMT2C, SMARCA2, SMARCD3, SMARCC1, BCL11A, SMARCA4, CHD7, ARID1B, ATRX, PBRM1, ARID1A, ARID2, DAXX
